Paper: PMC6528367
Gene lists read by software from the paper's tables and supplementary files (Rummagene). Names were converted to human gene symbols, whatever the organism studied; row order is not kept.

Column: 13287_2019_Article_1247.nxml--Gene
Caption: hDPSCs were treated with 0, 0.**1**  Primers sequences used in the real-time PCRIL-6IL-8IL-1βTNF-αDSPPDMP1Runx2OPNOCNGAPDH
Genes (6): BGLAP GAPDH SPP1 IL6 DMP1 DSPP
